Paper: PMC12376675 (part 2 of 2)
Gene lists read by software from the paper's tables and supplementary files (Rummagene). Names were converted to human gene symbols, whatever the organism studied; row order is not kept.

Column: ADVS-12-e01284-s001.xlsx-Figure_3I-SMAD3_cut_tag_binding_KD_BCL6_down-regulated_genes
Genes (944): AARS1, ABCA7, ABCB6, ABCB8, ABCG1, ABHD14B, ABHD17C, ABTB1, ACADM, ACAT1, ACBD3, ACOT11, ACOT7, ACOT8, ACOX3, ACSF2, ACTG1, ACTR1A, ADPRHL1, AEN, AGA, AGAP3, AGBL5, AGPAT1, AGRN, AHCY, AHCYL1, AHDC1, AIFM1, AK3, AK7, AKR1A1, ALDH16A1, ALDH4A1, ALOX15, ANG, ANKRD10, ANKRD22, ANKS6, ANXA5, ANXA9, AP2A1, AP2B1, AP2M1, APBB1, APEH, APEX2, APIP, APLP2, APOBEC3B, APOO, APRT, ARCN1, ARF1, ARG2, ARHGAP19, ARL6IP1, ARPC1A, ARPC1B, ARSA, ASAP3, ASNS, ASPHD1, ASPM, ASRGL1, ASS1, ATAD2, ATG4D, ATP6AP2, ATP6V0E2, ATXN2L, AURKA, AURKB, AZGP1, B9D1, BABAM1, BBC3, BBLN, BCAS1, BCL2L1, BCL2L14, BCL6, BCL7C, BICD2, BIRC5, BLNK, BLVRA, BMP1, BRD2, BTF3, BTG2, C15orf61, C19orf81, C1QL1, C1orf53, C8orf82, CACNB3, CALCOCO1, CALM3, CALR, CALU, CAMLG, CAMSAP3, CAMTA1, CAMTA2, CANX, CAPNS1, CARNS1, CBX5, CCDC102A, CCDC117, CCDC28A, CCDC69, CCHCR1, CCL2, CCM2, CCM2L, CCNA2, CCNB1, CCNB2, CCND3, CCNE1, CCNG1, CD151, CD82, CD9, CDC20, CDC42BPG, CDC45, CDC6, CDIPT, CDK16, CDK2AP2, CDK5, CDKN1A, CDKN2C, CDKN2D, CDKN3, CDNF, CDR2, CDR2L, CENPA, CENPH, CENPK, CENPM, CENPO, CENPU, CEP152, CEP55, CERS1, CFAP91, CHAF1A, CHAF1B, CHCHD3, CHCHD5, CHI3L1, CHMP3, CHMP7, CHPT1, CIC, CIT, CKMT1A, CKMT1B, CKS1B, CKS2, CLDN3, CLDN4, CLEC11A, CLEC7A, CLPP, CLSPN, CLTCL1, CLYBL, CMBL, CNDP2, CNFN, CNTNAP2, COL1A1, COL26A1, COMTD1, COPE, COPG1, CORO2A, COX14, COX4I1, COX5A, COX5B, COX6A1, COX8A, COXFA4, COXFA4L2, CPAP, CREBL2, CRIP2, CRTAP, CRYL1, CS, CSRNP1, CST3, CTNNBIP1, CTSD, CTSF, CTSV, CUEDC2, CUTA, DACT3, DAP, DAXX, DBI, DBNDD1, DDB2, DDOST, DECR1, DEGS1, DENND3, DERL1, DERL3, DGCR6L, DHCR24, DHFR, DHPS, DHRS11, DHRS4, DIAPH3, DIRAS1, DLG4, DLGAP5, DMBX1, DNAAF3, DNAJB1, DNAJB9, DNAJC10, DNAJC3, DNASE2, DNMT1, DOK4, DONSON, DPYSL5, DRAM1, DSN1, DTL, DUSP1, DUSP2, DUT, DYNC2I2, DYRK1B, E2F1, E2F7, EBF4, EBP, ECE1, ECH1, ECHS1, ECI1, ECI2, EDEM2, EEF1A1, EEF1B2, EEIG1, EFNA2, EGR1, EIF2AK1, EIF2D, EIF3K, EIF4EBP1, EIF4EBP2, ELMO3, ELOVL7, EMP2, ENHO, EPB41L2, EPHB6, EPHX1, EPHX2, EPN1, EPS8L2, ERCC1, ERGIC3, ETFB, ETNK2, EVI5L, EVL, EXO1, F11R, F2RL1, FA2H, FADS1, FAM222A, FAM8A1, FANCE, FANCG, FANCI, FAR2, FARP2, FASN, FBXO16, FDFT1, FDXR, FGFRL1, FH, FIBP, FIG4, FIS1, FKBP1A, FKBP8, FLNA, FOXK1, FOXM1, FOXO6, FRAT2, FRMPD2, G6PC3, GAD1, GALT, GAMT, GANAB, GBF1, GCHFR, GCSH, GDNF, GGH, GINS2, GINS4, GKAP1, GLDC, GLTP, GLUL, GLYCTK, GMNN, GMPPA, GNAI2, GNAL, GNAS, GNB2, GNG13, GOLGA2, GOLGA5, GOLT1A, GPAA1, GPC1, GPER1, GPR108, GPR137, GPR155, GPX1, GPX4, GPX8, GRAMD1A, GRB7, GRHL3, GRK6, GSTK1, GSTO1, GSTT1, GTPBP1, H2AX, H2AZ2, H2BC11, HAGH, HAUS4, HAUS8, HBQ1, HCN3, HDAC5, HDAC6, HDDC2, HDLBP, HEBP1, HERPUD1, HES1, HID1, HINT1, HINT2, HIP1, HMG20B, HMGA1, HMGB1, HMGB2, HMGCS2, HMGN1, HNRNPA2B1, HNRNPA3, HOXC13, HPD, HPN, HS3ST6, HSDL2, HSP90AB1, HSPA1B, HSPA2, HSPA5, HSPA8, HSPB1, HTR3A, HTRA1, HYAL1, HYOU1, ID1, ID2, ID3, IDI1, IER5, IFT122, IFT25, IGBP1, IGFLR1, IGSF8, IKBIP, IL11RA, ILF2, IMPA2, INF2, IP6K2, IRF2BPL, ISOC2, ISYNA1, JMJD6, JUNB, JUND, KATNB1, KCNH2, KCNIP3, KCNN2, KCTD21, KDELR2, KIF18A, KIF18B, KIF22, KIF2C, KIFC1, KIFC3, KLF11, KLF6, KNTC1, LAMB1, LAMTOR4, LAPTM4A, LDHD, LDLR, LETMD1, LIG1, LIPA, LMAN1, LMF1, LMF2, LMNA, LMTK3, LPCAT1, LRP1, LRP10, LRP3, LRR1, LRRC28, LRRFIP2, LSM3, LSS, LTA4H, MACROD1, MAD2L1, MAD2L2, MAF1, MAFA, MAGED2, MAGIX, MANF, MAP4K2, MAPK9, MAPKAPK2, MASTL, MAZ, MBOAT2, MCEE, MCM3, MCM4, MCM5, MCM7, MDC1, MDH2, ME2, MED8, MEGF8, MELK, MEN1, METTL9, MFHAS1, MGMT, MGST3, MID1IP1, MIMS2, MKI67, MLEC, MLXIPL, MMD, MMP14, MORN3, MOSPD3, MPC1, MPST, MPV17L2, MR1, MRPL41, MRPL49, MRPS6, MSH6, MSMO1, MTHFD2, MVB12A, MYBL1, MYBL2, MYH14, MYL12A, MYO15B, MYO1D, MYPOP, NAA38, NAAA, NAGLU, NANS, NAP1L1, NBL1, NCAPG2, NCEH1, NDE1, NDRG3, NDUFA2, NDUFAF3, NDUFB11, NDUFS7, NDUFS8, NDUFV1, NENF, NHSL3, NINJ1, NIPSNAP3A, NKX1-2, NOA1, NOTCH1, NOTCH3, NPDC1, NPW, NR2F6, NRBP2, NRTN, NTAN1, NTPCR, NUCKS1, NUDT8, NUF2, NUP210, NXN, NXPH4, NXT1, OAS3, ODF2, OLFM2, OPTN, ORC1, OST4, OVGP1, OXCT1, P2RX4, P4HB, P4HTM, PABPC1, PABPC3, PACS1, PAK4, PAPSS1, PARD6G, PARPBP, PASK, PCBP2, PCCA, PCCB, PCED1A, PCK2, PCNA, PCNP, PDE4DIP, PDE8B, PDE9A, PDIA3, PDIA5, PDIA6, PDK2, PDXDC1, PEBP1, PEDS1, PELI2, PEMT, PERP, PFKL, PFN1, PGBD5, PGC, PGLS, PGLYRP2, PHF1, PHF13, PHF19, PHGDH, PHKG2, PHTF2, PI3, PIEZO1, PIGK, PIGQ, PIGT, PIK3CD, PIM1, PIM3, PIN1, PITPNM1, PKN1, PLA2G5, PLCD1, PLCD3, PLD2, PLEKHH3, PLK3, PLXNB3, PML, PMM1, PNN, PNPLA2, PNPLA6, POC1A, POLA2, POLD1, POLQ, POLR1D, POMZP3, POU2F1, PPARA, PPDPF, PPIA, PPIB, PPM1G, PPM1M, PPOX, PPP1R9B, PPP2R3B, PRAF2, PRC1, PRCP, PRDX3, PRDX5, PRKACA, PROCR, PROM2, PRPF38B, PRR14, PRR16, PRRG4, PRSS16, PRUNE2, PSAT1, PSCA, PSMB3, PSMC3IP, PSME1, PTGES2, PTPRU, PTTG1, PXMP2, RAB13, RAB1B, RAB3A, RAB3B, RAB3IP, RABAC1, RAC3, RACGAP1, RAD54B, RAD54L, RALBP1, RALGDS, RARB, RARG, RBBP7, RECQL4, REEP6, RFC2, RFC3, RFX1, RFX2, RGS10, RHBDD2, RHOC, RHOG, RMI2, RNASEH2C, RNPEP, RNPEPL1, RPL10, RPL13A, RPL22, RPL23, RPL23A, RPL27A, RPL28, RPL3, RPL37, RPL37A, RPL39, RPL5, RPL7, RPL8, RPLP1, RPN2, RPS11, RPS12, RPS14, RPS15, RPS16, RPS19, RPS20, RPS23, RPS26, RPS27A, RPS28, RPS29, RPS5, RPS9, RPSA, RRM1, RRM2B, RSU1, RTN3, S100P, S1PR3, SAC3D1, SAMD11, SAMD4B, SCAP, SCARF2, SCMH1, SCNN1A, SCYL1, SDC1, SDF2L1, SDHA, SEC11C, SEC14L1, SEC24A, SEC24C, SEC24D, SEL1L, SELENBP1, SEMA6C, SERF2, SERP1, SF3A2, SFN, SFT2D2, SH3GL1, SHC2, SHF, SHISA4, SHMT1, SIAE, SKA1, SKA2, SLC16A2, SLC1A4, SLC22A31, SLC25A10, SLC25A20, SLC25A23, SLC25A25, SLC25A3, SLC25A39, SLC25A42, SLC25A44, SLC25A5, SLC25A51, SLC25A6, SLC27A1, SLC30A5, SLC36A4, SLC39A10, SLC44A2, SLC45A1, SLC6A6, SLPI, SMAD3, SMAD4, SMAGP, SMDT1, SMIM14, SMPD1, SMS, SNAI1, SNED1, SNRNP70, SNTA1, SNX7, SOD1, SORD, SP6, SPATA18, SPATA20, SPATA33, SPC24, SPECC1, SPTLC2, SREBF2, SRGAP2, SRP14, SRRM3, SS18L2, SSH3, SSR2, ST13, ST6GALNAC4, STEAP3, STIL, STING1, STK11, STK40, STMN1, SULF2, SUMF2, SUMO2, SUSD2, SUV39H1, TACC1, TACR2, TACSTD2, TADA3, TAF5, TAGLN2, TAX1BP3, TBC1D1, TBC1D10A, TCEA2, TCEA3, TECR, TESK1, TFF3, THRSP, TIMELESS, TJP3, TK1, TLE2, TM7SF3, TMC6, TMCC2, TMED10, TMEM106C, TMEM120A, TMEM14A, TMEM160, TMEM184C, TMEM218, TMEM219, TMEM258, TMEM38B, TMEM39A, TMEM9, TMUB2, TNFSF10, TNS4, TOMM20, TP53I3, TP73, TPGS1, TPT1, TPX2, TRAPPC6A, TREX1, TRIM5, TRMT2A, TROAP, TRPM4, TSC22D3, TSEN34, TSLIG3C, TSPAN33, TSPO, TSPYL2, TTC39B, TTC7B, TTK, TUBA1B, TUBB4A, TUBB4B, TUBG1, TUFM, TVP23B, TXNIP, TXNL4A, TYMS, TYRO3, UAP1, UBA52, UBALD2, UBE2J1, UBE2M, UBE2S, UBE2T, UBQLN4, UBXN1, UCKL1, ULBP2, UQCRB, UQCRC1, UROD, USF2, USP2, VPS28, VPS37D, VPS51, VSIG10L, VTI1B, WAS, WDR45, WDR62, WDR72, WIPI1, WNK2, WRAP53, XBP1, XRCC3, YBX1, YIF1B, YIPF2, ZCCHC24, ZDHHC2, ZDHHC24, ZMYND19, ZNF205, ZNF219, ZNF367, ZNF385A, ZNF385B, ZNF444, ZNF467, ZNF496, ZNF581, ZNF771, ZNF787, ZP3, ZWILCH

Column: ADVS-12-e01284-s001.xlsx-Figure_3I-overlap
Genes (243): ABCG1, ABTB1, ACBD3, ACSF2, AEN, AGAP3, ANG, ANKRD10, ANKRD22, ANXA5, APEX2, APOBEC3B, ARG2, ASNS, ASRGL1, ATG4D, BLVRA, BRD2, C19orf81, CAMSAP3, CCL2, CCND3, CCNG1, CDC20, CDC45, CDK2AP2, CDKN2D, CDR2L, CENPH, CKMT1A, CKMT1B, CKS2, CLDN3, CLDN4, CLEC7A, CLPP, COL1A1, COMTD1, COPE, CORO2A, COX14, COX6A1, COX8A, CPAP, CSRNP1, CTSV, CUTA, DAP, DDB2, DEGS1, DENND3, DERL3, DHCR24, DHPS, DNAJB1, DONSON, DSN1, DUSP1, DUSP2, E2F1, EBP, EGR1, EIF4EBP1, EMP2, ENHO, EPHX1, EPN1, ETNK2, FA2H, FANCE, FANCG, FBXO16, FDFT1, FDXR, FKBP8, FOXO6, FRAT2, GALT, GINS2, GLTP, GLUL, GLYCTK, GOLT1A, GPR108, GRB7, GSTO1, GTPBP1, HCN3, HERPUD1, HES1, HOXC13, HPD, HPN, HSPA1B, HSPA5, HSPB1, HTR3A, HYAL1, ID2, ID3, IDI1, IER5, IMPA2, INF2, IRF2BPL, ISYNA1, JMJD6, JUNB, JUND, KCNH2, KCNIP3, KIFC3, KLF6, LDLR, LRRC28, MACROD1, MAFA, MAGED2, MFHAS1, MID1IP1, MLXIPL, MPV17L2, MRPL41, MRPS6, MSMO1, MVB12A, MYBL2, NANS, NBL1, NDE1, NDUFS8, NENF, NINJ1, NKX1-2, NTAN1, PCK2, PCNA, PDE4DIP, PEBP1, PEDS1, PELI2, PHF1, PHF13, PHGDH, PHKG2, PIGT, PIM1, PIM3, PITPNM1, PLCD1, PLCD3, PLD2, PLK3, PML, PNPLA6, PPDPF, PPM1G, PPP2R3B, PROCR, PROM2, PRPF38B, PSCA, PSMB3, PXMP2, RAB13, RAB3IP, RABAC1, RAD54L, RARG, RHBDD2, RMI2, RNASEH2C, RNPEP, RPL28, RPLP1, RPS19, RPS23, RPS28, RPS29, SAC3D1, SCAP, SCYL1, SDC1, SEC14L1, SEC24D, SF3A2, SFN, SHISA4, SLC25A20, SLC25A25, SLC25A42, SLC30A5, SLC45A1, SLPI, SNAI1, SNRNP70, SNTA1, SNX7, SPC24, SRGAP2, SRRM3, ST6GALNAC4, STEAP3, STING1, STK11, SUMO2, TACR2, TACSTD2, TAF5, TBC1D1, TBC1D10A, TCEA3, TESK1, THRSP, TK1, TLE2, TMCC2, TMEM120A, TMEM160, TMEM38B, TMEM39A, TNS4, TPGS1, TRPM4, TSC22D3, TSPYL2, TVP23B, TXNIP, TYRO3, UBA52, UBALD2, ULBP2, UQCRC1, UROD, USP2, WAS, WDR45, WIPI1, WNK2, ZNF444, ZNF771, ZNF787, ZP3
